Paper: PMC12362586
Source: Rummagene, which extracts columns of genes from supplementary tables. Genes are given as human symbols even where the study used another organism, and not in the table's order.

Column: sb5c00337_si_001.pdf-0-S2
Genes (7): RPS17 RPS19 RPS15 RPS20 RPS5 RPS18 RPS13
